Gene lists read by software from the paper's tables and supplementary files (Rummagene). Names were converted to human gene symbols, whatever the organism studied; row order is not kept.

Genes (8): YBX1, SP1, PBX1, NR5A2, FOXA1, RUNX1, PGR, NKX3-1
Column: 42003_2024_Article_6400.nxml-Table_1-TF

Genes (11): FOXA1, PAX2, PGR, PBX1, LEF1, RELA, NR5A2, NKX3-1, RUNX1, NR3C1, YBX1
Column: 42003_2024_6400_MOESM2_ESM.pdf-1-RF_important_Features

Genes (11): NR5A2, SP1, RUNX1, FOXA1, PAX2, PGR, LEF1, GATA3, NKX3-1, PBX1, YBX1
Column: 42003_2024_6400_MOESM2_ESM.pdf-2-TF

Genes (19): MYC, NFIB, PPARD, NR2C1, YBX1, LEF1, MAX, PGR, NKX3-1, CEBPA, NR2F2, AR, PPARG, PBX1, RUNX1, FOXA1, XBP1, GATA3, SP1
Column: 42003_2024_6400_MOESM2_ESM.pdf-4-Transcription_Factor

Genes (16): GATA3, RARA, PGR, NR3C1, RELA, FOXA1, PBX1, TFAP2C, NKX3-1, RUNX1, JUN, NR5A2, YBX1, LEF1, SP1, PAX2
Column: 42003_2024_6400_MOESM9_ESM.xlsx-Figure_4de-KD

Paper: PMC11167054
